Paper: PMC9576479
Source: Rummagene, which extracts columns of genes from supplementary tables. Genes are given as human symbols even where the study used another organism, and not in the table's order.

Column: gi-22029.nxml--TF
Caption: PPARG, SREBF1, BRCA1, MAX, STAT1, HNF4A, PDX1, MYB, NFATC2, and FOXO3 are shown in **Table 6**  The top ranked TFs and their degree and betweennessRELAPPARGSREBF1BRCA1MAXSTAT1HNF4APDX1MYBNFATC2FOXO3
Genes (11): PPARG, MAX, FOXO3, RELA, STAT1, BRCA1, PDX1, HNF4A, SREBF1, MYB, NFATC2
